Source: Rummagene, which extracts columns of genes from supplementary tables. Genes are given as human symbols even where the study used another organism, and not in the table's order.

Genes (10): FAT1, LLGL1, DVL1, AXIN1, GSK3A, TCF7L1, TCF3, CTNNB1, TLE5, GAPDH
Column: ijbsv22p0447.nxml-Table_1-Gene

Paper: PMC12681942
